Source: Rummagene, which extracts columns of genes from supplementary tables. Genes are given as human symbols even where the study used another organism, and not in the table's order.

Genes (20): JAK3, VHL, PIK3R3, NFKBIA, REL, STAM, AKT2, GRB2, BIRC5, CTNNB1, SPP1, PIK3CG, APC, MAPK10, MET, KRAS, VEGFA, MYD88, AKT3, MAPK1
Column: medi-100-e27187.nxml--Gene
Caption: database (http://genome.ucsc.edu). All SNPs in the 3′UTR with a minor allele frequency higher than 0.**1**  The detailed information of SNPs in putative miRNA binding sitesAKT2AKT3APCBIRC5CTNNB1GRB2JAK3KRASMAPK1MAPK10METMYD88NFKBIAPIK3CGPIK3R3SPP1STAMRELVEGFAVHL

Paper: PMC8415925
